Paper: PMC11133601
Source: Rummagene, which extracts columns of genes from supplementary tables. Genes are given as human symbols even where the study used another organism, and not in the table's order.

Column: Table_1.docx-0-Gene_markers
Genes (7): VSIG4, IRF5, CCL2, MS4A4A, CD68, CD163, IL10
